Paper: PMC12626297
Source: Rummagene, which extracts columns of genes from supplementary tables. Genes are given as human symbols even where the study used another organism, and not in the table's order.

Column: pone.0336982.s001.csv--x
Genes (56): FOXO3, PKM, STAT3, APOE, SIRT1, ETS1, PGF, PAK2, STK4, IKBKE, CXCL8, FAT1, NFE2L2, CEBPB, CD274, PTEN, ADORA2B, ICAM1, TLR2, TRAF6, DHX9, IL1B, PRMT5, VTN, PPARG, EPHA2, FPR2, PTPN11, NFKB1, IL17A, CASP8, ELAVL1, NLRP3, GSK3B, IL18, TNF, CASP3, AGER, PTGS2, HMGB1, MST1, TP53, MMP1, GJA1, IL32, SQSTM1, ADORA3, ABL1, BSG, MAPK14, TRIM24, PECAM1, ANXA1, HDAC6, SLC16A4, VEGFA
